Paper: PMC5730116
Gene lists read by software from the paper's tables and supplementary files (Rummagene). Names were converted to human gene symbols, whatever the organism studied; row order is not kept.

Column: pone.0188664.s001.xls-S1_file-Unnamed_1
Caption: were significantly differentially methylated between placentas that harbored bacteria and placentas that did not (**S1 File**)  β-differences of statistically significant differentially methylated probes for each bacterial species.(XLS)  Click here for additional data file
Genes (611): AARS2 ABCC3 ABCF3 ABHD6 ABLIM3 ACP6 ACSS1 ADAMTS16 ADARB2 ADCK2 ADCY3 ADCY5 ADCY7 ADCY9 ADNP2 ADRA2C AEBP1 AGXT2 AKT2 ALKBH5 AMIGO1 ANKFY1 ANKRD11 ANKRD27 ANKRD29 ANKRD55 ANKRD6 ANKS1A ANO10 ANO7 AP3B2 APBA1 APOBEC1 APOC3 ARHGAP12 ARHGAP20 ARID5A ARL4C ARL5C ARMC2 ARMH1 ARSI ASB16 ASCC2 ASCL1 ATAT1 ATG5 ATL3 ATOSA ATOX1 ATP6AP1 ATP9B B3GNT8 BAHCC1 BAIAP2L1 BCL2L15 BCL9 BCO1 BDKRB2 BHLHA9 BICDL1 BMERB1 BMP7 BMPR1A BOC BRF1 BRF2 BTBD19 C16orf90 C1orf159 C1orf174 C3orf62 C4BPA C6orf47 C7orf33 C8orf33 CABIN1 CACNB3 CAPZB CARD6 CATSPER4 CCDC57 CCDC88B CCDC88C CCL28 CD4 CDRT4 CDX1 CENPV CEP72 CFAP410 CFDP1 CHGA CHRDL2 CHRNA9 CHST12 CHSY1 CIT CKAP4 CKMT1A CLASRP CLDN1 CLDN9 CLIC1 CLPB CNP COL28A1 CORO2B CPEB3 CPNE5 CR1L CREG1 CRISPLD2 CRMP1 CRYGD CRYL1 CS CSF1R CSNK2B CSRNP3 CTTNBP2NL CYB5R2 CYP17A1 CYP3A7 CYP8B1 CZIB DAAM1 DAAM2 DAO DCAF5 DDX60 DEFA6 DGAT2 DGKE DGKI DHRS7B DIP2C DISP3 DMRTB1 DMXL2 DNAJC6 DOT1L DPF2 DPF3 DPP9 DPPA3 DRAM1 DRD4 DRG1 DRGX DSCAML1 DTWD2 EBF4 ECE1 ECHDC2 ECHS1 ECRG4 EDN2 EEFSEC EFNA5 EGF EGFL8 EGFR EHD1 EHMT1 EIF2AK4 EIPR1 ELOVL5 EOGT EPHX1 EPHX4 EPO EPPK1 EPRS1 ERMP1 ERN2 ERP44 ESYT3 EXOC3L4 EXOC4 FAH FAM124A FAM13A FAM171B FAM194C FAM234A FAM53B FAM86B2 FARP1 FBN3 FBRSL1 FBXL16 FBXL22 FBXO16 FBXW4 FGD4 FGF2 FNBP1 FOXK1 FTMT FUCA2 GABRR2 GAK GAL3ST3 GAS7 GDF5 GGT1 GIGYF1 GIPC2 GIPR GJB3 GOLT1B GPR179 GPSM2 GRHL2 GRIP1 GSDMA GXYLT2 HADH HDAC4 HEBP1 HECW1 HFE HMG20A HOMER3 HOXB3 HOXB7 HOXD9 HPD HPS6 HS3ST1 HS3ST3A1 HSPH1 HTRA1 HTT IBTK ID4 IFNL1 IFT140 IGDCC4 IGF1R IGFBP4 IGFBP7 INPP5A INPP5E INSL3 INTS1 IRF4 IRS2 ITGA9 ITGAE ITGB5 JAM2 JARID2 JAZF1 JPH3 KATNIP KBTBD11 KCNE3 KCNG1 KCNS1 KCNV2 KDM4B KIAA0319L KIAA0586 KLHDC1 KLHL14 KLHL24 KLHL26 KLHL33 KLRG2 KRT33A KSR1 LAD1 LAMP1 LAPTM5 LDLRAD3 LEFTY1 LEFTY2 LGALS3BP LGTN LMF1 LMOD1 LMTK2 LMTK3 LONRF1 LRP1 LRP2 LRPPRC LRRK1 LY6D MACROD1 MAN1C1 MAPK12 MARF1 MCCC1 MCHR1 MCPH1 MED13L METTL16 METTL24 MFHAS1 MGAT5 MGMT MGST2 MIA3 MNT MOGAT3 MTF1 MTHFR MTMR12 MVB12B MYADM MYLK2 MYO16 NAA40 NAALAD2 NAALADL2 NAB2 NAV1 NAXD NCCRP1 NEIL1 NEK2 NEK4 NEK5 NEK9 NEU3 NEURL1B NEUROG2 NFE2L1 NHERF1 NHSL1 NHSL3 NKX2-8 NOP53 NPB NPHP4 NPR1 NPY NRM NSMCE2 NSUN7 NTN1 NTN4 NWD1 ODF4 OR10H3 ORAI1 P2RX3 PA2G4 PACSIN1 PAPLN PAQR9 PARD3 PARVA PCDH12 PCGF3 PCSK7 PDPR PDS5B PDXK PHACTR1 PIGS PIWIL1 PLEK PLEKHA7 PLEKHG4B PLEKHM2 PLXNA1 PNLDC1 PNPLA5 POLR2B POPDC2 POR PPARGC1B PPIH PPP1R7 PRKCZ PRPF3 PRSS16 PSPN PTDSS2 PTGR3 PTPN23 PYCR2 PYROXD2 QPRT QRFPR QSOX2 R3HCC1 R3HCC1L RAB11FIP2 RAB27A RAB36 RALGDS RANBP17 RASAL1 RASL12 RASSF3 RAVER1 RBM20 RBPMS2 RCL1 RCN1 REEP6 RETSAT REXO1 RHBDF1 RHCG RIMS3 RIN2 RING1 RMND5B RNASEH2A RNF149 RNF222 RNF4 ROPN1B ROR2 RPS6KA2 RSBN1L RUSC2 RUVBL1 RXRA S100Z S1PR3 SACK1H SAG SAP30BP SASH1 SASH3 SBF1 SCAMP4 SCAND3 SCGN SCHIP1 SCMH1 SCNN1A SEMA3G SEMA6A SEPHS1 SERPINB6 SERPINH1 SESN2 SFMBT2 SFRP5 SFSWAP SFTA2 SGF29 SH2D7 SH3BP4 SH3RF3 SHF SHROOM3 SIK1 SKAP2 SKI SLC16A13 SLC1A2 SLC23A2 SLC25A47 SLC2A7 SLC34A2 SLC38A2 SLC39A4 SLC41A1 SLC44A4 SLC45A4 SLC4A11 SLC6A11 SLC6A17 SLC7A5 SLC9A1 SLX4 SLX9 SMAD7 SMIM11 SMIM7 SMPD3 SND1 SNED1 SNX17 SNX29 SNX8 SOWAHA SOX10 SOX5 SP6 SPACA3 SPATA2L SPATA3 SPHK2 SPINDOC SPIRE2 SPOCD1 SPSB4 SQLE SSH2 STAT5A STK24 STK38 STYXL1 SULT2B1 SUV39H1 SVIL SYNGAP1 SYNJ2 SYNPO SYT16 SYT7 TAOK3 TAPT1 TBC1D16 TBC1D19 TBC1D8 TBC1D9 TBCD TBX4 TCERG1L TFAP4 TGFB3 TGM1 THNSL2 TIPE3 TLE2 TMED3 TMEM179 TMEM232 TMEM240 TMEM263 TMEM61 TMEM63A TMEM88 TMEM89 TMEM92 TNFAIP3 TNNC2 TNRC18 TOLLIP TOP1MT TOR3A TPCN2 TPST2 TRA2B TRAK1 TRERF1 TRIM26 TRIM27 TRIM63 TRIM71 TRRAP TSLP TSPEAR TTC21B TUBGCP3 TULP1 TYRO3 UACA UBE2N UBE2O UBTD1 UBTD2 UCP2 UNC13B UNC5B UPK1B USP31 USP35 USP49 USP9X UXS1 VAMP3 VANGL2 VCPIP1 VSTM2L WDR73 WNK2 WNT7A WNT9A WWOX XKR5 XXYLT1 YBX2 ZBTB9 ZC3H15 ZC3H3 ZCCHC14 ZCCHC24 ZFAND2A ZFP82 ZFPM1 ZFYVE21 ZIC1 ZNF106 ZNF251 ZNF311 ZNF354C ZNF442 ZNF443 ZNF470 ZNF488 ZNF530 ZNF608 ZNF697 ZNF704 ZNF710 ZNF718 ZNF774 ZNF787 ZSWIM2
